Source: Rummagene, which extracts columns of genes from supplementary tables. Genes are given as human symbols even where the study used another organism, and not in the table's order.

Genes (15): BCL2L1 CADM1 ENG EXOC7 IGF1 IL6R IL7R ING1 LMNA MKNK2 NLRP3 PTPRC RPS6KB1 SIRT1 TP53
Column: v1.xml-TABLE_1-Gene_namea

Genes (7): DDX39B HNRNPLL KHDRBS1 PTBP1 SRSF1 SRSF3 SRSF7
Column: v1.xml-TABLE_1-Known_SF_regulators

Genes (13): APP BACE1 BIN1 CD33 CLU LMNA MAPT NDRG2 PFKP PICALM PSEN1 PSEN2 PTK2B
Column: v1.xml-TABLE_2-Gene_name

Paper: PMC8195850
